Source: Rummagene, which extracts columns of genes from supplementary tables. Genes are given as human symbols even where the study used another organism, and not in the table's order.

Genes (13): ACSL1, EMP3, FABP4, FMOD, GAPDH, IDH3A, NELL2, OLR1, PTGIS, SLC26A7, TGFBI, TMEM87B, VCAN
Column: fvets-08-788316.nxml--Unnamed_0
Caption: adipocytes. First, we used Primer 5.0 to design specific primers for mRNAs and lncRNAs. **Tables 2**  mRNAs' primers used in the qRT-PCRNELL2ACSL1SLC26A7FABP4TMEM87BOLR1TGFBIPTGISVCANFMODIDH3AEMP3GAPDH

Genes (99): ACSL1, ACSS3, ADAMTS5, ADAMTSL1, ANGPT1, ANO1, ANXA8L1, ASPN, ATP2B2, BMPER, CASQ2, CD82, CEMIP, CNGB3, COL4A5, CPA5, CPT1A, CRTAC1, CSPG4, ECE1, EFNA5, EMP3, ERO1A, FABP4, FAT3, FEM1A, FGF13, FGFR2, FMOD, GABRB1, GALNT13, GAS7, GDPD5, GFPT2, GHITM, GK2, GPAT3, GXYLT1, HAS2, IDH3A, IGSF23, IL33, ITGA3, ITGA4, ITIH5, KITLG, KLHL32, LCP1, LHFPL3, MAP3K9, MATN2, MBL2, MSRA, MTUS2, NCAPG, NELL2, NFE2L1, NOX1, NR3C2, NREP, NSG1, OLR1, PDE7A, PDE7B, PDPN, PLXNC1, PRKCB, PTGIS, RAPGEF5, RBM20, RCN3, RERG, RET, RGS22, RIMOC1, RORB, SAMD12, SEL1L3, SEMA3E, SLC26A7, SPTLC3, SYT11, TAF12, TGFBI, TGM2, TIMP1, TIMP3, TM4SF20, TMEM26, TMEM87B, TOGARAM1, TRIM63, TSPO, TXK, UNC5B, VCAN, VPS50, WWC2, ZC3H12D
Column: Table_3.XLSX-si_vs_NC_mRNA_diffgene_up_down-gene_name
Caption: revealed that the significant DEMs were classified into 386 functional groups (P < 0.05; **Supplementary File 4**)  Details of GO analysis of DEMs  Click here for additional data file

Paper: PMC8716587
